Paper: PMC4574566
Source: Rummagene, which extracts columns of genes from supplementary tables. Genes are given as human symbols even where the study used another organism, and not in the table's order.

Column: 13072_2015_27_MOESM3_ESM.xlsx-TableS2-Unnamed_1
Genes (38): H4C9, H3C3, H3C13, H3C1, H4C13, H3C10, H3C4, H4C8, H4C5, H4C7, H4C6, H3C2, H3-5, H3C12, H3C6, H3-3A, DIP2C, H3C15, UBE2D2, FYN, H4C3, H4C11, H3-3B, H3C14, H4C15, H4C4, H4C16, CENPA, H4C12, H3C7, H4C14, H4C1, H3C8, H3-4, H3C11, H4C2, H3-7, BMPR2
